Paper: PMC8671905
Gene lists read by software from the paper's tables and supplementary files (Rummagene). Names were converted to human gene symbols, whatever the organism studied; row order is not kept.

Column: TCA-12-3370-s001.docx-0-GeneName
Caption: of the SULT2B1 transfection was assessed using qRT‐PCR and a western blot analysis (Figure **S1**)  Appendix S1. Supporting Information  Click here for additional data file
Genes (6): CRY2, NR1D1, PER1, PER3, RORA, SULT2B1
